Paper: PMC12296158
Gene lists read by software from the paper's tables and supplementary files (Rummagene). Names were converted to human gene symbols, whatever the organism studied; row order is not kept.

Column: genes-16-00829.nxml-Table_1-Gene_Symbol
Genes (10): LIPF PGA3 TIMP1 CEMIP ATP4A KRT17 PGA4 CHIA CST1 MSLN

Column: genes-16-00829.nxml-Table_3-Symbol
Genes (6): KRT6B KRT17 CST1 CRABP2 CST2 KRT16

Column: genes-16-00829.nxml-Table_4-Symbol
Genes (10): PGA3 PGA5 SULT2A1 NEUROD1 CCKAR PGA4 FGG ATP4A CHIA B4GALNT2

Column: genes-16-00829.nxml-Table_5-Gene_Symbol
Genes (10): ATP4A TIMP1 PGA3 CST1 KRT16 KRT17 PGA4 CRABP2 CHIA CCKAR
